Gene lists read by software from the paper's tables and supplementary files (Rummagene). Names were converted to human gene symbols, whatever the organism studied; row order is not kept.

Genes (30): ACTG1, CANX, CAPRIN1, CHCHD3, DES, ERP44, ETFB, FARSB, GLO1, HSD17B4, INA, KPNA1, KPNA6, LDHB, NDUFS3, PABPC3, PFKL, PGD, PLEC, PTBP2, PYGL, SPTAN1, STAT1, STAT2, STAT3, STMN1, TBCA, UBE2M, UCHL1, UQCRC1
Column: BMRI2016-2891918.nxml--Gene_name
Caption: revealed that in total 30 proteins were found to bind either STAT1 or pSTAT1 (**Table 2**)  AP-MS data of all proteins being determined as putative interaction of phosphorylated and/or nonphosphorylated STAT1. Significant enrichments are highlighted in boldSTAT1 + EPO versus GFPlog2 ratioCHCHD3ETFBNDUFS3UBE2MUCHL1PFKLPGDERP44CANXPYGLUQCRC1GLO1HSD17B4FARSBSTAT2ACTG1TBCASPTAN1STAT1LDHBSTMN1PABPC3CAPRIN1PTBP2DESPLECINAKPNA6KPNA1STAT3

Paper: PMC4761381
